Gene lists read by software from the paper's tables and supplementary files (Rummagene). Names were converted to human gene symbols, whatever the organism studied; row order is not kept.

Genes (184): ABTB2 ADAM12 ADAM19 ADAMTS1 ADAMTS12 ADAMTS14 ADAMTS2 ADAMTSL1 AK4 AKAP12 ANGPTL4 ANKRD1 ANKRD34A ANKRD52 APLP1 ARHGAP29 ARHGDIB ASPHD1 B4GALNT1 B4GALT6 BAK1 BMPER C22orf23 C2CD2 C3 CASP3 CCND2 CCNE1 CDCP1 CDK6 CENPT CFAP157 CHST11 CLDN1 CNN1 COL1A1 COL4A1 COL4A2 COL4A5 COL5A1 COL8A1 CPA4 CPE DCBLD2 DIAPH3 DMD DUSP23 DUSP8 EDIL3 EDN1 ENC1 ENDOD1 EREG ETNK2 F3 FAM216A FBXL16 FIBIN FLNC FSTL1 FSTL3 FZD8 G0S2 GLIPR1 GPHN GPR155 GYS1 H2BC12 H2BC5 H4C8 HBEGF HHAT HIF1A HK2 HSPG2 ICAM1 ID3 IGFBP3 IGFBP4 IGFBP7 IL11 IL1RAP KBTBD8 KCTD12 KIAA1549L KLHL29 KRT18 KRTAP2-3 L1CAM LAMB3 LAMC2 LDHA LOXL2 LPXN MAP3K7CL MARS2 MCAM MEST MLKL MLLT11 MMP1 MMP16 MSX1 MT2A MYCBP NAALADL2 NAV1 NEDD4L NEGR1 NOG NPAS1 NREP NRK NTNG1 NUAK2 OTUB2 OXTR P4HA1 PCSK1N PKIB PKNOX2 PLAU PLCB4 PLEKHN1 PLOD2 PLXNA2 PNP POGLUT2 PPME1 PPP1R13L PRICKLE1 PROSER2 PSTPIP2 PTPRF RAB6B RAI2 RANBP6 RASSF7 RGMB RGS4 RHOB RHOD RORA RPL26 SCD5 SCUBE3 SEMA6A SEMA7A SERPINB2 SERPINE1 SERPINI1 SLC16A3 SLC1A1 SLC25A20 SLC39A8 SLC9A7 SORCS2 SOX9 SPARC SPON2 SPRN SRPX2 SULF2 SVEP1 SYTL4 TAGLN TDG TFPI2 TGFB2 TGFBI TGM2 TMEM177 TNFAIP1 TNFRSF10C TNFRSF10D TNFRSF11B TPM1 TSPAN13 TXNIP UACA ULBP2 WNT16 XRCC4 XXYLT1
Column: Table1.XLSX-DEG_CUGexp__upregulated-Gene_name; Table1.XLSX-summary-Upregulated_genes_in_CUGexp_cells
Caption: Click here for additional data file

Genes (185): ABTB2 ADAM12 ADAM19 ADAMTS1 ADAMTS12 ADAMTS14 ADAMTS2 ADAMTSL1 AK4 AKAP12 ANGPTL4 ANKRD1 ANKRD34A ANKRD52 APLP1 ARHGAP29 ARHGDIB ASPHD1 B4GALNT1 B4GALT6 BAK1 BMPER C22orf23 C2CD2 C3 CASP3 CCND2 CCNE1 CDCP1 CDK6 CENPT CFAP157 CHST11 CLDN1 CNN1 COL1A1 COL4A1 COL4A2 COL4A5 COL5A1 COL8A1 CPA4 CPE DCBLD2 DIAPH3 DMD DUSP23 DUSP8 EDIL3 EDN1 ENC1 ENDOD1 EREG ETNK2 F3 FAM216A FBXL16 FIBIN FLNC FSTL1 FSTL3 FZD8 G0S2 GLIPR1 GPHN GPR155 GYS1 H2BC12 H2BC5 H4C8 HBEGF HHAT HIF1A HK2 HSPG2 ICAM1 ID3 IGFBP3 IGFBP4 IGFBP7 IL11 IL1RAP KBTBD8 KCTD12 KIAA1549L KLHL29 KRT18 KRTAP2-3 L1CAM LAMB3 LAMC2 LDHA LOC102724428 LOXL2 LPXN MAP3K7CL MARS2 MCAM MEST MLKL MLLT11 MMP1 MMP16 MSX1 MT2A MYCBP NAALADL2 NAV1 NEDD4L NEGR1 NOG NPAS1 NREP NRK NTNG1 NUAK2 OTUB2 OXTR P4HA1 PCSK1N PKIB PKNOX2 PLAU PLCB4 PLEKHN1 PLOD2 PLXNA2 PNP POGLUT2 PPME1 PPP1R13L PRICKLE1 PROSER2 PSTPIP2 PTPRF RAB6B RAI2 RANBP6 RASSF7 RGMB RGS4 RHOB RHOD RORA RPL26 SCD5 SCUBE3 SEMA6A SEMA7A SERPINB2 SERPINE1 SERPINI1 SLC16A3 SLC1A1 SLC25A20 SLC39A8 SLC9A7 SORCS2 SOX9 SPARC SPON2 SPRN SRPX2 SULF2 SVEP1 SYTL4 TAGLN TDG TFPI2 TGFB2 TGFBI TGM2 TMEM177 TNFAIP1 TNFRSF10C TNFRSF10D TNFRSF11B TPM1 TSPAN13 TXNIP UACA ULBP2 WNT16 XRCC4 XXYLT1
Column: Table1.XLSX-DEG_CUGexp__upregulated-Gene_ID
Caption: Click here for additional data file

Genes (594): ABCC3 ACACA ACAT2 ACBD4 ACSL3 ACSS2 ACYP1 ADA ADCY3 ADGRA2 ADM2 AKNA ALDH1L2 ALDH2 ALDH3B1 ALDOC ALKBH3 AMOT AMPH ANGPTL2 ANK2 ANKRD10 ANKRD28 ANO4 APOE ARHGAP12 ARHGAP32 ARHGEF19 ARHGEF2 ARID5B ARL4A ARMC9 ARNT2 ARPIN ASAP3 ASF1B ASNS ATF4 ATP2B1 AVPI1 BAALC BAMBI BEST1 BEX4 BHLHE40 BMF BST1 BTG1 BTN3A1 BTN3A2 BTN3A3 BUB1 BUB1B C14orf93 C1R C1RL C1S C1orf21 C1orf56 C20orf96 CA11 CA12 CALHM2 CAND2 CASP1 CBS CC2D2A CCDC102B CCDC120 CCDC28A CCDC66 CCDC74A CCDC78 CCNB2 CD4 CD55 CDC42EP5 CDC6 CDCA3 CDH6 CDKN1B CDKN1C CEBPD CEBPG CEMIP CENPF CENPM CEP57 CEP70 CERT1 CFH CHAC1 CHKA CHRM2 CIT CLCN4 CLCN6 CLDN11 CLDN23 CLIP2 CLU CNOT6L COL15A1 COL16A1 COL6A3 COLEC12 COXFA4L2 CPEB1 CPNE7 CPS1 CRACD CRACR2B CREBRF CSAD CSDC2 CSF1 CTHRC1 CTSH CTSK CTSS CYGB CYP27A1 DARS2 DBI DBP DCHS1 DCLK2 DCN DDIT3 DDIT4 DDR2 DDX60 DEPP1 DHCR24 DHCR7 DHRS3 DHX58 DKK1 DLG3 DLGAP5 DMKN DNALI1 DOCK11 DOCK9 DPYSL3 DTNA DVL2 DYNC2H1 DYRK4 E2F7 EBP ECHDC2 EEPD1 EIF4EBP1 ELOVL6 EMP1 EMP2 ENDOV EPAS1 ERAP1 ERG28 ETV1 ETV4 EYA4 FABP3 FADS1 FADS2 FAHD2B FAIM FAM117A FAM161B FAM228B FAM43A FAM76B FANCE FASN FBLL1 FBLN1 FBLN2 FBN2 FBXO32 FDFT1 FDPS FERMT3 FGD4 FIBCD1 FLOT1 FLT1 FLVCR1 FOXM1 FRAT1 FRY FST FTH1 FZD9 G6PD GAB1 GABARAPL1 GAL3ST4 GALK2 GALM GAS1 GAS2L3 GAS7 GIN1 GLCCI1 GLIS2 GLUL GNG2 GORAB GPC2 GPC6 GPNMB GPR162 GPR173 GPRC5B GPX4 GRAMD2B GSTM1 GSTM2 GSTM4 GTSE1 GUSB GXYLT2 GYG2 H1-10 H2AC25 H4C11 HABP4 HCFC1R1 HDAC5 HERPUD1 HES6 HHEX HMGB2 HMGCR HMGCS1 HMOX1 HNMT HSD17B11 HSD17B14 HSD17B7 HSD3B7 HSPA12A HSPA2 HSPA5 HSPBAP1 HTRA3 ID2 IDH1 IDI1 IFI16 IFI35 IFIT3 IFITM1 IFRD1 IFT172 IFT38 IGDCC4 INSIG1 ITPKA JAM2 JDP2 JPH2 KAZALD1 KIAA1614 KIF13B KIF18A KIF20A KIF26B KLHL24 KREMEN1 KRT19 LAMA5 LBH LDB2 LDLR LIAS LIMD2 LIPE LITAF LMO7 LMOD1 LONRF1 LPAR1 LPAR2 LPAR3 LPIN1 LRRC20 LRRC32 LRRC49 LSS LTBP4 LURAP1L MAGI2 MAMLD1 MAN1C1 MAN2C1 MANF MAP3K5 MAPDA MAPK13 MASP1 MATN2 MBD6 MCTP1 MDK MEIS2 METTL4 MFAP2 MFAP4 MILR1 MLPH MMAB MMD MOXD1 MREG MROH6 MRPS17 MSC MSMO1 MSRA MTHFD2 MTMR11 MTSS1 MVD MYLIP MYLK NAB2 NAPRT NATD1 NBPF3 NCAM2 NCAPG NCAPG2 NDN NEK3 NEK9 NIBAN1 NNAT NPC1 NQO1 NR1H3 NR2F1 NRGN NTN4 NTNG2 NUPR1 NYNRIN OGG1 OLFML2A OLFML3 OLR1 OPLAH OSBP2 P2RX4 PALM PAMR1 PARP10 PARP11 PARP3 PARP8 PARP9 PCCA PCDH18 PCDH7 PCDHGA7 PCDHGB5 PCK2 PCLAF PCOLCE PCSK4 PDE4B PDE4D PDE5A PDGFRA PDZRN3 PECR PEX39 PFKFB2 PGD PGGHG PGM5 PHGDH PIM1 PIMREG PIP4K2A PKDCC PKIA PKIG PKN3 PLAAT3 PLAC9 PLD1 PLEKHA4 PLEKHF1 PLPP3 PLPPR3 PLSCR1 PLTP PLXNC1 PLXND1 PMP22 PNRC1 PODNL1 POGLUT3 POLR1H POT1 POU6F1 PPARD PPARG PRDM8 PRKAR2B PRKG1 PROS1 PRR16 PRRX1 PRRX2 PRSS12 PRTFDC1 PRUNE2 PRXL2A PSAT1 PSIP1 PSMB9 PSME1 PSPH PTGDS PTGER1 PTGIR PTGS1 PTK7 PTN PYCARD PYROXD2 QPCT QPRT RAB3IL1 RAD51D RALGPS2 RASA4 RASGRF2 RASSF3 RAVER2 RBM43 RBMXL1 RELN RGS17 RGS2 RHOBTB1 RILP RIPOR3 RNASEK RNF157 RNF182 RNF208 ROBO3 RPL39L RPP25 RPS6KA2 RUNX1T1 S100A13 S100A4 S1PR1 SALL1 SATB1 SC5D SCARA3 SCD SCN1B SCX SDR39U1 SELENBP1 SEMA6B SEPSECS SERPINF1 SESN2 SETDB2 SHC4 SHMT2 SIGLEC15 SIRAL2 SIX1 SLC14A1 SLC15A3 SLC16A13 SLC16A4 SLC16A5 SLC1A4 SLC1A5 SLC25A40 SLC29A4 SLC3A2 SLC6A9 SLC7A11 SLC7A2 SLC7A5 SLCO3A1 SLFN11 SLIT2 SMCO4 SMIM19 SNCA SNCB SNED1 SNN SNTB1 SOCS1 SOD2 SOD3 SOX11 SOX4 SPIRE2 SPMIP4 SPRY1 SQLE SREBF1 SREBF2 SSX2IP STAT2 STAT5A STXBP5 SV2A SVBP SYNE3 SYNGR3 SYTL2 TAF1D TAMALIN TBC1D8 TCEA1 TCEA3 TCEAL7 TCF12 TCF7 TCN2 TCP11L2 TEF TGIF1 THEMIS2 THOC6 TK1 TM7SF2 TMCO4 TMEM119 TMEM130 TMEM204 TMEM256 TMEM35A TMEM60 TMEM97 TNFAIP2 TNFAIP8 TNFRSF10A TNFRSF19 TNFRSF1B TNS2 TOB1 TOM1L1 TRANK1 TRAPPC6A TRIB3 TRIM2 TRIM47 TRIM59 TRPA1 TSPAN10 TTC39B TTLL3 TWIST1 TXNRD1 UBA7 UBE2C UBE2L6 UNC5B USP3 VAMP4 VASN VAT1L VGF VSIR VWA5A WARS1 WDSUB1 XPOT ZBTB12 ZFP69B ZFPM2 ZNF133 ZNF350 ZNF575 ZNF621 ZNF773 ZNF853
Column: Table1.XLSX-DEG_CUGexp-_downregulated-Gene_name; Table1.XLSX-summary-Downregulated_genes_in_CUGexp_cells
Caption: Click here for additional data file

Genes (594): ABCC3 ACACA ACAT2 ACBD4 ACSL3 ACSS2 ACYP1 ADA ADCY3 ADGRA2 ADM2 AKNA ALDH1L2 ALDH2 ALDH3B1 ALDOC ALKBH3 AMOT AMPH ANGPTL2 ANK2 ANKRD10 ANKRD28 ANO4 APOE ARHGAP12 ARHGAP32 ARHGEF19 ARHGEF2 ARID5B ARL4A ARMC9 ARNT2 ARPIN ASAP3 ASF1B ASNS ATF4 ATP2B1 AVPI1 BAALC BAMBI BEST1 BEX4 BHLHE40 BMF BST1 BTG1 BTN3A1 BTN3A2 BTN3A3 BUB1 BUB1B C14orf93 C1R C1RL C1S C1orf21 C1orf56 C20orf96 CA11 CA12 CALHM2 CAND2 CASP1 CBS CC2D2A CCDC102B CCDC120 CCDC28A CCDC66 CCDC74A CCDC78 CCN3 CCNB2 CD4 CD55 CDC42EP5 CDC6 CDCA3 CDH6 CDKN1B CDKN1C CEBPD CEBPG CEMIP CENPF CENPM CEP57 CEP70 CERT1 CFH CHAC1 CHKA CHRM2 CIT CLCN4 CLCN6 CLDN11 CLDN23 CLIP2 CLU CNOT6L COL15A1 COL16A1 COL6A3 COLEC12 COXFA4L2 CPEB1 CPNE7 CPS1 CRACD CRACR2B CREBRF CSAD CSDC2 CSF1 CTHRC1 CTSH CTSK CTSS CYGB CYP27A1 DARS2 DBI DBP DCHS1 DCLK2 DCN DDIT3 DDIT4 DDR2 DDX60 DEPP1 DHCR24 DHCR7 DHRS3 DHX58 DKK1 DLG3 DLGAP5 DMKN DNALI1 DOCK11 DOCK9 DPYSL3 DTNA DVL2 DYNC2H1 DYRK4 E2F7 EBP ECHDC2 EEPD1 EIF4EBP1 ELOVL6 EMP1 EMP2 ENDOV EPAS1 ERAP1 ERG28 ETV1 ETV4 EYA4 FABP3 FADS1 FADS2 FAHD2B FAIM FAM117A FAM161B FAM228B FAM43A FAM76B FANCE FASN FBLL1 FBLN1 FBLN2 FBN2 FBXO32 FDFT1 FDPS FERMT3 FGD4 FIBCD1 FLOT1 FLT1 FLVCR1 FOXM1 FRAT1 FRY FST FTH1 FZD9 G6PD GAB1 GABARAPL1 GAL3ST4 GALK2 GALM GAS1 GAS2L3 GAS7 GIN1 GLCCI1 GLIS2 GLUL GNG2 GORAB GPC2 GPC6 GPNMB GPR162 GPR173 GPRC5B GPX4 GRAMD2B GSTM1 GSTM2 GSTM4 GTSE1 GUSB GXYLT2 GYG2 H1-10 H2AC25 H4C11 HABP4 HCFC1R1 HDAC5 HERPUD1 HES6 HHEX HMGB2 HMGCR HMGCS1 HMOX1 HNMT HSD17B11 HSD17B14 HSD17B7 HSD3B7 HSPA12A HSPA2 HSPA5 HSPBAP1 HTRA3 ID2 IDH1 IDI1 IFI16 IFI35 IFIT3 IFITM1 IFRD1 IFT172 IFT38 IGDCC4 INSIG1 ITPKA JAM2 JDP2 JPH2 KAZALD1 KIAA1614 KIF13B KIF18A KIF20A KIF26B KLHL24 KREMEN1 KRT19 LAMA5 LBH LDB2 LDLR LIAS LIMD2 LIPE LITAF LMO7 LMOD1 LONRF1 LPAR1 LPAR2 LPAR3 LPIN1 LRRC20 LRRC32 LRRC49 LSS LTBP4 LURAP1L MAGI2 MAMLD1 MAN1C1 MAN2C1 MANF MAP3K5 MAPDA MAPK13 MASP1 MATN2 MBD6 MCTP1 MDK MEIS2 METTL4 MFAP2 MFAP4 MILR1 MLPH MMAB MMD MOXD1 MREG MROH6 MRPS17 MSC MSMO1 MSRA MTHFD2 MTMR11 MTSS1 MVD MYLIP MYLK NAB2 NAPRT NATD1 NBPF3 NCAM2 NCAPG NCAPG2 NDN NEK3 NEK9 NIBAN1 NNAT NPC1 NQO1 NR1H3 NR2F1 NRGN NTN4 NTNG2 NUPR1 NYNRIN OGG1 OLFML2A OLFML3 OLR1 OPLAH OSBP2 P2RX4 PALM PAMR1 PARP10 PARP11 PARP3 PARP8 PARP9 PCCA PCDH18 PCDH7 PCDHGA7 PCDHGB5 PCK2 PCLAF PCOLCE PCSK4 PDE4B PDE4D PDE5A PDGFRA PDZRN3 PECR PEX39 PFKFB2 PGD PGGHG PGM5 PHGDH PIM1 PIMREG PIP4K2A PKDCC PKIA PKIG PKN3 PLAAT3 PLAC9 PLD1 PLEKHA4 PLEKHF1 PLPP3 PLPPR3 PLSCR1 PLTP PLXNC1 PLXND1 PMP22 PNRC1 PODNL1 POGLUT3 POLR1H POT1 POU6F1 PPARD PPARG PRDM8 PRKAR2B PRKG1 PROS1 PRR16 PRRX1 PRRX2 PRSS12 PRTFDC1 PRUNE2 PRXL2A PSAT1 PSIP1 PSMB9 PSME1 PSPH PTGDS PTGER1 PTGIR PTGS1 PTK7 PTN PYCARD PYROXD2 QPCT QPRT RAB3IL1 RAD51D RALGPS2 RASA4 RASGRF2 RASSF3 RAVER2 RBM43 RBMXL1 RELN RGS17 RGS2 RHOBTB1 RILP RIPOR3 RNASEK RNF157 RNF182 RNF208 ROBO3 RPL39L RPP25 RPS6KA2 RUNX1T1 S100A13 S100A4 S1PR1 SALL1 SATB1 SC5D SCARA3 SCD SCN1B SCX SDR39U1 SELENBP1 SEMA6B SEPSECS SERPINF1 SESN2 SETDB2 SHC4 SHMT2 SIGLEC15 SIRAL2 SIX1 SLC14A1 SLC15A3 SLC16A13 SLC16A4 SLC16A5 SLC1A4 SLC1A5 SLC25A40 SLC29A4 SLC3A2 SLC6A9 SLC7A11 SLC7A2 SLC7A5 SLCO3A1 SLFN11 SLIT2 SMCO4 SMIM19 SNCA SNCB SNED1 SNN SNTB1 SOCS1 SOD3 SOX11 SOX4 SPIRE2 SPMIP4 SPRY1 SQLE SREBF1 SREBF2 SSX2IP STAT2 STAT5A STXBP5 SV2A SVBP SYNE3 SYNGR3 SYTL2 TAF1D TAMALIN TBC1D8 TCEA1 TCEA3 TCEAL7 TCF12 TCF7 TCN2 TCP11L2 TEF TGIF1 THEMIS2 THOC6 TK1 TM7SF2 TMCO4 TMEM119 TMEM130 TMEM204 TMEM256 TMEM35A TMEM60 TMEM97 TNFAIP2 TNFAIP8 TNFRSF10A TNFRSF19 TNFRSF1B TNS2 TOB1 TOM1L1 TRANK1 TRAPPC6A TRIB3 TRIM2 TRIM47 TRIM59 TRPA1 TSPAN10 TTC39B TTLL3 TWIST1 TXNRD1 UBA7 UBE2C UBE2L6 UNC5B USP3 VAMP4 VASN VAT1L VGF VSIR VWA5A WARS1 WDSUB1 XPOT ZBTB12 ZFP69B ZFPM2 ZNF133 ZNF350 ZNF575 ZNF621 ZNF773 ZNF853
Column: Table1.XLSX-DEG_CUGexp-_downregulated-Gene_ID
Caption: Click here for additional data file

Genes (5): ADAMTS12 ADAMTS14 COL4A2 PKNOX2 SORCS2
Column: Table1.XLSX-summary-Upregulated_genes_overlapping_between_CUGexp_cells_our_data_and_DM1_myoblasts_Todorow_et_al
Caption: Click here for additional data file

Genes (11): CD55 DCN GSTM1 HMOX1 LPAR1 MAPK13 MCTP1 QPCT QPRT SALL1 SOD2
Column: Table1.XLSX-summary-Downregulated_genes_overlapping_between_CUGexp_cells_our_data_and_DM1_myoblasts_Todorow_et_al
Caption: Click here for additional data file

Genes (9): C1S CTHRC1 FTH1 GPNMB HMOX1 IFIT3 PRRX1 SLFN11 UBE2L6
Column: Table1.XLSX-summary-Downregulated_genes_overlapping_between_CUGexp_cells_our_data_and_DM1_myotubes_Todorow_et_al
Caption: Click here for additional data file

Paper: PMC8990169
